Paper: PMC6090613
Source: Rummagene, which extracts columns of genes from supplementary tables. Genes are given as human symbols even where the study used another organism, and not in the table's order.

Column: 13287_2018_Article_958.nxml--Target_name
Caption: a LightCycle 480 Instrument II (Roche, Basel, Switzerland). Primer sequences are presented in Table **1**  Sequence of primers used for quantitative real-time polymerase chain reactionOCT4ReverseCD44COL1A1COL1A2COL3A1VimentinPAX6SOX1Np63KRT5KRT14GAPDH
Genes (10): KRT14, COL1A1, CD44, COL1A2, SOX1, KRT5, POU5F1, COL3A1, GAPDH, PAX6
